Gene lists read by software from the paper's tables and supplementary files (Rummagene). Names were converted to human gene symbols, whatever the organism studied; row order is not kept.

Genes (13): PPP1R12A, THOC1, CAAP1, LIPM, ALYREF, MTDH, HNRNPD, SND1, SNX27, PPP1CB, RCC2, EPS8, ATP6V0C
Column: 42003_2024_6601_MOESM2_ESM.pdf-2-Protein_ID

Paper: PMC11286877
